Source: Rummagene, which extracts columns of genes from supplementary tables. Genes are given as human symbols even where the study used another organism, and not in the table's order.

Genes (37): ALPL ANKRD1 BMF CALCRL CMTM8 CRYAB CXCR4 EFNB2 F2RL3 GDF15 GRAP HEY1 HLX HSD17B11 IL10 IRF6 MCMDC2 MMP10 NDRG4 NEDD9 NPTX1 PDGFB PGF PTGS2 RDX RGCC RRAGD SEMA3G SMAD7 SPRY1 SYNM TCIM TIPE3 TMEM100 TMEM140 TOX2 ZBTB16
Column: febs-280-4474.pdf-4-Gene_symbol

Genes (28): ABRAXAS1 ALCAM BCL2L1 CATSPER2 CCT6A CFAP74 DDX51 DMC1 DNAJC28 EIF4G2 MAGT1 MAPK8IP3 NDUFA8 NLRP8 PDGFB PEDS1-UBE2V1 SLC25A51 SNAP23 SULT1A1 TCEA1 TCEAL8 TCP1 TNPO1 TRIM13 TXNDC5 ZNF486 ZNF682 ZNF738
Column: febs-280-4474.pdf-5-Gene_symbol

Genes (28): ADK ALYREF AP1S1 CCNC CSE1L EPB41L3 FEZ2 FHL2 G3BP2 HACD3 HAT1 HIGD1A HNRNPA2B1 HNRNPK IARS1 L3HYPDH LSM5 LYPLA1 MALL NOL6 PAPSS2 PSME3 RANBP1 RRAS2 TIMM21 TIMM23 ZFAND6 ZYX
Column: febs-280-4474.pdf-6-Gene_symbol

Genes (30): ADTRP ALDH1A3 BMP4 CALD1 CAVIN2 CCL15 CCN1 CEP55 CXCL1 DKK1 FABP4 FILIP1L GIMAP4 LDLR MAD2L1 MCM4 MGLL MT1E PLOD2 PRC1 PTGER4 RGS4 S1PR3 STC2 STEAP1 TACSTD2 TOP2A TXNRD2 UBE2C UHRF1
Column: febs-280-4474.pdf-11-Gene_symbol

Genes (32): ACTN4 ACTR2 AXIN2 CAV1 CAV2 CD44 CSNK2A2 CXCL1 CXCL8 EIF4G2 FLOT2 GNG12 ITGB4 JUN MMP1 MMP10 MYL9 MYLK NES ROCK2 RPS6KA5 SHC1 SYNM TJP2 TUBA1A TUBA1B TUBA1C TUBB2A TUBB6 TUBG1 VCL ZYX
Column: febs-280-4474.pdf-12-Gene

Paper: PMC3810024
